Paper: PMC8506094
Gene lists read by software from the paper's tables and supplementary files (Rummagene). Names were converted to human gene symbols, whatever the organism studied; row order is not kept.

Column: 41435_2021_151_MOESM4_ESM.xlsx-Sites_by_rank-Unnamed_2
Caption: most differentially methylated sites according to RnBeads software rank (score) (Table 3, Supplementary file **4**)  Supplementary file 4
Genes (49): ADAM12 ADAMTS17 ANK1 ARHGAP26 ATP9B BPTF BTN3A2 CACNA1C CCDC66 CELF4 COL20A1 CREB5 CYP2E1 CYP7B1 DDX10 DOCK4 DUSP22 DZIP3 ENPP7 FCRLA FHIT FMOD GGT1 GSAP ICMT IL17F IL4I1 KAZN KLF11 MEDAG MFSD2A MICAL3 NBPF1 NUP93 PNLIPRP2 POLRMT PRKAR1B PRKCB PTPRM RGPD8 RNFT2 SCGB1C1 SIGLEC5 SPON1 SULT4A1 TNNT3 TRABD2B TRIM73 ZDHHC14

Column: 41435_2021_Article_151.nxml--Gene
Caption: dedicated to the most differentially methylated sites according to RnBeads software rank (score) (Table **3**)  Top 30 DM sites according to RnBeads score–RNFT2LOC102467224ICMTANK1TRABD2BLOC144571LINC00709FAM66BLOC100292680ADAMTS17ATP9BHLA-LBTN3A2ADAM12CACNA1CMICAL3FCRLAC13orf33
Genes (12): ADAM12 ADAMTS17 ANK1 ATP9B BTN3A2 CACNA1C FCRLA ICMT MEDAG MICAL3 RNFT2 TRABD2B

Column: 41435_2021_151_MOESM2_ESM.xlsx-DM_sites_by_FDR-Unnamed_2
Caption: β-values of 113 sites differed significantly (FDR < 0.05) between the study groups (Table **2**)  Supplementary file 2
Genes (77): AHNAK2 ALDH9A1 AMBRA1 AMPH AP4B1 ARPC4-TTLL3 B4GALT1 BPIFB2 C5orf24 CA8 CASP6 CDC42BPB CDCA4 CFAP36 CLCA4 CREB3L2 CRISP1 CROCC CRYZL1 CSMD2 CTNND2 DLEC1 FAM174B FHOD3 GABBR2 GJD2 GPRC6A ICMT IFT140 IL40 IQCE KLHDC8B LILRB5 LIMCH1 LRRC41 LSP1 MEGF11 METAP1 MKS1 MUC4 NBPF3 NTM PAEP PCGF1 PDE8A PGGHG PSG2 PTPRC QTMAN RAB3IP RNF7 SBK2 SCRN1 SEL1L3 SHLD1 SLC44A2 SLC7A11 SNCAIP STARD9 SYNJ2 SZT2 TACC1 TBC1D19 THRAP3 TMEM154 TNFRSF25 TP53BP1 TRIM25 TUBB TUBGCP3 UBA7 UGT2B4 UQCC3 USP25 VEGFA ZNF507 ZNF638
